Paper: PMC5909725
Gene lists read by software from the paper's tables and supplementary files (Rummagene). Names were converted to human gene symbols, whatever the organism studied; row order is not kept.

Column: WO-22-32260.nxml--Molecular_change
Caption: A summary of the reported molecular abnormalities frequencies is presented in **Table 3**  Frequency of molecular changesSRSF2RAS (KRAS/ NRAS)RUNX1JAK2CSF3RU2AF1CALRMPLCEBPAKITFLT3FLT3-TKDIDH1/IDH2EZH2ASXL1NPM1SETBP1CBLETNK1TET2SF3B1PTPN11ZRSR2IKZF
Genes (20): ASXL1, CALR, CBL, CEBPA, CSF3R, ETNK1, EZH2, FLT3, JAK2, KIT, MPL, NPM1, PTPN11, RUNX1, SETBP1, SF3B1, SRSF2, TET2, U2AF1, ZRSR2
